Paper: PMC11891386
Gene lists read by software from the paper's tables and supplementary files (Rummagene). Names were converted to human gene symbols, whatever the organism studied; row order is not kept.

Column: AJP-87-e70017.nxml-Table_3-Unnamed_0; AJP-87-e70017.nxml-Table_4-Gene
Genes (12): MT-ATP6, MT-ATP8, MT-CO1, MT-CO2, MT-CO3, MT-ND1, MT-ND2, MT-ND3, MT-ND4, MT-ND4L, MT-ND5, MT-ND6
